Paper: PMC13387523
Source: Rummagene, which extracts columns of genes from supplementary tables. Genes are given as human symbols even where the study used another organism, and not in the table's order.

Column: pone.0352137.s003.xlsx-S3_SV200-Unnamed_1; pone.0352137.s003.xlsx-S3_SV200-Unnamed_5; pone.0352137.s003.xlsx-S3_SV200-Unnamed_10; pone.0352137.s003.xlsx-S3_SV200-Unnamed_20
Genes (198): AIMP1, ANKFY1, ANKRD11, ANKRD40, ARIH2, ATF4, BAZ1B, BICD2, BRD2, CAPRIN1, CCDC12, CCNI, CCT3, CCT5, CDC42, CDV3, CEBPG, CERS5, CHD4, CHFR, CLTC, CMTM6, CRNKL1, CSNK1A1, DBNL, DCAF1, DCAF12, DCAF5, DDX1, DDX17, DDX23, DDX24, DDX31, DIDO1, DNAJC14, DNAJC8, DYNC1I2, EEF2, EFTUD2, EHMT1, EIF2B5, EIF2S2, EIF3E, EIF3H, EIF4A3, EIF4B, EIF4H, ELOA, ENSA, EP300, EPRS1, ETF1, EXOC2, FAM168B, FAM32A, FAM53C, FBH1, FBXW11, G3BP1, GDI2, GLG1, GLYR1, GMEB2, GNAI3, GNL2, GTF2I, GZF1, HEATR6, HNRNPL, HNRNPM, HNRNPR, HNRNPU, HP1BP3, HSP90AA1, HSPA8, IK, IP6K1, IPO5, IST1, JPT2, KDM4A, KDM5B, KHDRBS1, KPNA6, KPNB1, LARP1, LSM14A, M6PR, MAP2K5, MAP3K4, MAPK14, MAPKAP1, MARF1, MBD1, MFAP1, MORC2, MTERF4, NACA, NCOR1, NCSTN, NMT1, NPEPPS, NSF, NSRP1, NSUN2, NUP85, OTUD3, PAFAH1B1, PARL, PCMTD1, PCMTD2, PDCD6, PDCD6IP, PDRG1, PIGU, POLDIP3, PPP1R8, PRKAR1A, PRMT7, PRPF4, PRPF8, PSMD13, PTDSS1, PTK2, PTPN11, QRICH1, RAB14, RACK1, RALA, RANBP9, RBBP5, RBM39, RETREG3, RNF135, RNF40, RPLP0, RPLP1, RPRD2, RPS17, RPS18, RPS5, RTCB, RTF1, SARS1, SCAMP2, SEC16A, SERINC3, SF3A3, SIN3A, SLC35E1, SMAP1, SMARCA2, SMARCC1, SMARCC2, SNUPN, SNW1, SPOP, SRSF4, SUGT1, SUPT6H, SWAP70, SYF2, THOC5, TMED10, TMEM183A, TMEM248, TMUB2, TNPO2, TOX4, TPT1, TRA2B, TRIM4, TRRAP, TSN, TUBGCP3, TXNRD1, UBAP1, UBAP2L, UBE2D3, UBE2H, UBE2Q1, UBE3C, UBTF, USP10, USP7, VCP, VPS4B, WAC, WDR37, WIPF2, YKT6, YLPM1, YTHDC1, YWHAE, YWHAQ, YY1, ZC3H14, ZFYVE1

Column: pone.0352137.s003.xlsx-S3_SV200-Unnamed_15
Genes (197): AIMP1, ANKFY1, ANKRD11, ANKRD40, ARIH2, ATF4, BAZ1B, BICD2, BRD2, CAPRIN1, CCDC12, CCNI, CCT3, CCT5, CDC42, CDV3, CEBPG, CERS5, CHD4, CHFR, CLTC, CMTM6, CRNKL1, CSNK1A1, DBNL, DCAF1, DCAF12, DCAF5, DDX1, DDX17, DDX23, DDX24, DDX31, DIDO1, DNAJC14, DNAJC8, DYNC1I2, EEF2, EFTUD2, EHMT1, EIF2B5, EIF2S2, EIF3E, EIF3H, EIF4A3, EIF4B, EIF4H, ELOA, ENSA, EP300, EPRS1, ETF1, EXOC2, FAM168B, FAM32A, FAM53C, FBH1, FBXW11, G3BP1, GDI2, GLG1, GLYR1, GMEB2, GNAI3, GNL2, GTF2I, GZF1, HEATR6, HNRNPL, HNRNPM, HNRNPR, HNRNPU, HP1BP3, HSP90AA1, HSPA8, IK, IP6K1, IPO5, IST1, JPT2, KDM4A, KDM5B, KHDRBS1, KPNA6, KPNB1, LARP1, LSM14A, M6PR, MAP2K5, MAP3K4, MAPK14, MAPKAP1, MARF1, MBD1, MFAP1, MORC2, MTERF4, NACA, NCOR1, NCSTN, NPEPPS, NSF, NSRP1, NSUN2, NUP85, OTUD3, PAFAH1B1, PARL, PCMTD1, PCMTD2, PDCD6, PDCD6IP, PDRG1, PIGU, POLDIP3, PPP1R8, PRKAR1A, PRMT7, PRPF4, PRPF8, PSMD13, PTDSS1, PTK2, PTPN11, QRICH1, RAB14, RACK1, RALA, RANBP9, RBBP5, RBM39, RETREG3, RNF135, RNF40, RPLP0, RPLP1, RPRD2, RPS17, RPS18, RPS5, RTCB, RTF1, SARS1, SCAMP2, SEC16A, SERINC3, SF3A3, SIN3A, SLC35E1, SMAP1, SMARCA2, SMARCC1, SMARCC2, SNUPN, SNW1, SPOP, SRSF4, SUGT1, SUPT6H, SWAP70, SYF2, THOC5, TMED10, TMEM183A, TMEM248, TMUB2, TNPO2, TOX4, TPT1, TRA2B, TRIM4, TRRAP, TSN, TUBGCP3, TXNRD1, UBAP1, UBAP2L, UBE2D3, UBE2H, UBE2Q1, UBE3C, UBTF, USP10, USP7, VCP, VPS4B, WAC, WDR37, WIPF2, YKT6, YLPM1, YTHDC1, YWHAE, YWHAQ, YY1, ZC3H14, ZFYVE1

Column: pone.0352137.s003.xlsx-S3_SV200-Unnamed_17
Genes (5): PARL, RTF1, THOC5, TMEM183A, TSN

Column: pone.0352137.s003.xlsx-S3_SV200-Unnamed_31
Genes (5): CHFR, FAM168B, NSUN2, PRPF4, THOC5

Column: pone.0352137.s003.xlsx-S3_SV200-Unnamed_32
Genes (5): ARIH2, DCAF12, ELOA, SNW1, THOC5

Column: pone.0352137.s003.xlsx-S3_SV200-Unnamed_33
Genes (5): HNRNPR, PDRG1, RPRD2, TNPO2, TUBGCP3

Column: pone.0352137.s003.xlsx-S3_SV200-Unnamed_34
Genes (5): HNRNPU, MFAP1, PPP1R8, PTDSS1, TSN

Column: pone.0352137.s003.xlsx-S3_SV200-Unnamed_35
Genes (5): CERS5, IP6K1, PPP1R8, TSN, UBAP1

Column: pone.0352137.s003.xlsx-S3_SV200-Unnamed_36
Genes (5): ELOA, FBXW11, HNRNPR, PRPF4, UBAP1

Column: pone.0352137.s003.xlsx-S3_SV200-Unnamed_38
Genes (5): ANKRD40, FAM53C, RBBP5, SLC35E1, USP10

Column: pone.0352137.s003.xlsx-S3_SV200-Unnamed_39
Genes (5): FAM53C, MBD1, PPP1R8, RTF1, SMAP1

Column: pone.0352137.s003.xlsx-S3_SV200-Unnamed_40
Genes (5): IP6K1, KPNA6, NSUN2, RTF1, SYF2

Column: pone.0352137.s003.xlsx-S3_SV200-Unnamed_41
Genes (5): EIF4B, GMEB2, SLC35E1, USP10, ZC3H14

Column: pone.0352137.s003.xlsx-S3_SV200-Unnamed_42
Genes (5): DDX24, MORC2, RTF1, TRIM4, ZC3H14

Column: pone.0352137.s003.xlsx-S3_SV200-Unnamed_43
Genes (5): DDX24, IP6K1, PPP1R8, PTDSS1, SMARCC1

Column: pone.0352137.s003.xlsx-S3_SV200-Unnamed_44
Genes (5): M6PR, MORC2, NSF, UBAP1, ZC3H14

Column: pone.0352137.s003.xlsx-S3_SV200-Unnamed_45
Genes (5): FBH1, MBD1, MORC2, QRICH1, YLPM1

Column: pone.0352137.s003.xlsx-S3_SV200-Unnamed_47
Genes (5): MBD1, NSF, PDRG1, RETREG3, SCAMP2

Column: pone.0352137.s003.xlsx-S3_SV200-Unnamed_48
Genes (5): DDX24, NCOR1, NSF, SIN3A, SYF2

Column: pone.0352137.s003.xlsx-S3_SV200-Unnamed_49
Genes (5): DDX24, FBXW11, GLG1, RPRD2, YLPM1

Column: pone.0352137.s003.xlsx-S3_SV200-Unnamed_50
Genes (5): EFTUD2, EIF2B5, ELOA, IP6K1, YLPM1

Column: pone.0352137.s003.xlsx-S3_SV200-Unnamed_51
Genes (5): ANKRD40, DDX24, MAP3K4, PTDSS1, ZFYVE1

Column: pone.0352137.s003.xlsx-S3_SV200-Unnamed_52
Genes (5): CCDC12, EIF2B5, SNW1, SUGT1, TRIM4

Column: pone.0352137.s003.xlsx-S3_SV200-Unnamed_54
Genes (5): ELOA, GLG1, MORC2, PDCD6, TRIM4

Column: pone.0352137.s003.xlsx-S3_SV200-Unnamed_55
Genes (5): EHMT1, GLG1, PTDSS1, SIN3A, SLC35E1

Column: pone.0352137.s003.xlsx-S3_SV200-Unnamed_56
Genes (5): CEBPG, EIF4B, HNRNPR, SUGT1, TRIM4

Column: pone.0352137.s003.xlsx-S3_SV200-Unnamed_57
Genes (5): CEBPG, DIDO1, EIF4A3, HNRNPR, USP10

Column: pone.0352137.s003.xlsx-S3_SV200-Unnamed_58
Genes (5): DIDO1, MAPKAP1, MFAP1, PDCD6, SYF2

Column: pone.0352137.s003.xlsx-S3_SV200-Unnamed_59
Genes (5): DCAF1, DIDO1, MAPKAP1, PRMT7, TRIM4

Column: pone.0352137.s003.xlsx-S3_SV200-Unnamed_60
Genes (5): SIN3A, SUGT1, SYF2, UBAP2L, YLPM1

Column: pone.0352137.s003.xlsx-S3_SV200-Unnamed_63
Genes (5): DCAF5, EIF4A3, EIF4B, HEATR6, PCMTD2

Column: pone.0352137.s003.xlsx-S3_SV200-Unnamed_64
Genes (5): DNAJC8, HEATR6, PCMTD2, UBE3C, WDR37

Column: pone.0352137.s003.xlsx-S3_SV200-Unnamed_65
Genes (5): CCDC12, DCAF1, EIF2S2, PDRG1, UBE3C

Column: pone.0352137.s003.xlsx-S3_SV200-Unnamed_66
Genes (5): DIDO1, HEATR6, MAPKAP1, RBBP5, SMARCC1

Column: pone.0352137.s003.xlsx-S3_SV200-Unnamed_67
Genes (5): EIF2S2, EIF4B, MAPKAP1, PCMTD2, TMUB2

Column: pone.0352137.s003.xlsx-S3_SV200-Unnamed_68
Genes (5): CCDC12, MARF1, RBBP5, SMARCC1, SUGT1

Column: pone.0352137.s003.xlsx-S3_SV200-Unnamed_70
Genes (5): EIF4B, GLG1, SCAMP2, SMARCC1, SYF2

Column: pone.0352137.s003.xlsx-S3_SV200-Unnamed_72
Genes (5): CDC42, M6PR, SMAP1, TNPO2, USP10

Column: pone.0352137.s003.xlsx-S3_SV200-Unnamed_73
Genes (5): MAP2K5, PPP1R8, SMAP1, SUPT6H, TNPO2

Column: pone.0352137.s003.xlsx-S3_SV200-Unnamed_74
Genes (5): NCOR1, NUP85, PDCD6, RETREG3, SNW1

Column: pone.0352137.s003.xlsx-S3_SV200-Unnamed_75
Genes (5): EIF2S2, GLYR1, HEATR6, PRMT7, SMAP1

Column: pone.0352137.s003.xlsx-S3_SV200-Unnamed_77
Genes (5): CEBPG, DNAJC14, FAM53C, MAP3K4, MARF1

Column: pone.0352137.s003.xlsx-S3_SV200-Unnamed_78
Genes (5): ELOA, M6PR, MARF1, NCOR1, TNPO2

Column: pone.0352137.s003.xlsx-S3_SV200-Unnamed_79
Genes (5): HEATR6, KDM5B, M6PR, MAP2K5, RETREG3

Column: pone.0352137.s003.xlsx-S3_SV200-Unnamed_80
Genes (5): EHMT1, FAM168B, MAP3K4, RNF40, YY1

Column: pone.0352137.s003.xlsx-S3_SV200-Unnamed_82
Genes (5): CEBPG, MAP2K5, PCMTD2, SMAP1, YY1

Column: pone.0352137.s003.xlsx-S3_SV200-Unnamed_83
Genes (5): CDC42, DCAF1, EHMT1, PRPF4, SUGT1

Column: pone.0352137.s003.xlsx-S3_SV200-Unnamed_85
Genes (5): CCDC12, CDC42, EIF2S2, NSRP1, SMARCC1

Column: pone.0352137.s003.xlsx-S3_SV200-Unnamed_87
Genes (5): CMTM6, GLYR1, IPO5, NSRP1, TMUB2

Column: pone.0352137.s003.xlsx-S3_SV200-Unnamed_88
Genes (5): DNAJC14, DNAJC8, FAM32A, GMEB2, KPNA6

Column: pone.0352137.s003.xlsx-S3_SV200-Unnamed_89
Genes (5): IPO5, MARF1, NCSTN, NUP85, PRMT7

Column: pone.0352137.s003.xlsx-S3_SV200-Unnamed_90
Genes (5): CDC42, DNAJC8, MAP2K5, MBD1, NSUN2

Column: pone.0352137.s003.xlsx-S3_SV200-Unnamed_91
Genes (5): CEBPG, DNAJC14, KDM5B, MAP3K4, NCSTN

Column: pone.0352137.s003.xlsx-S3_SV200-Unnamed_93
Genes (5): BICD2, HNRNPU, IPO5, KDM5B, UBTF

Column: pone.0352137.s003.xlsx-S3_SV200-Unnamed_94
Genes (5): BICD2, EFTUD2, KDM5B, NUP85, WDR37

Column: pone.0352137.s003.xlsx-S3_SV200-Unnamed_95
Genes (5): BICD2, TMUB2, TRRAP, USP7, YY1

Column: pone.0352137.s003.xlsx-S3_SV200-Unnamed_96
Genes (5): BICD2, BRD2, KDM5B, KPNA6, TMUB2

Column: pone.0352137.s003.xlsx-S3_SV200-Unnamed_97
Genes (5): AIMP1, CDC42, PCMTD2, UBAP2L, WDR37

Column: pone.0352137.s003.xlsx-S3_SV200-Unnamed_98
Genes (5): BICD2, M6PR, NSUN2, OTUD3, RPRD2

Column: pone.0352137.s003.xlsx-S3_SV200-Unnamed_101
Genes (5): AIMP1, EXOC2, NSRP1, PRPF8, UBAP2L

Column: pone.0352137.s003.xlsx-S3_SV200-Unnamed_102
Genes (5): AIMP1, DBNL, IPO5, KDM4A, WDR37

Column: pone.0352137.s003.xlsx-S3_SV200-Unnamed_104
Genes (5): HNRNPM, OTUD3, RNF40, TXNRD1, WDR37

Column: pone.0352137.s003.xlsx-S3_SV200-Unnamed_105
Genes (5): AIMP1, CCT3, IK, NUP85, RNF40

Column: pone.0352137.s003.xlsx-S3_SV200-Unnamed_106
Genes (5): ANKFY1, CCT5, CMTM6, JPT2, KDM4A

Column: pone.0352137.s003.xlsx-S3_SV200-Unnamed_107
Genes (5): DDX1, DYNC1I2, NSRP1, TXNRD1, WIPF2

Column: pone.0352137.s003.xlsx-S3_SV200-Unnamed_108
Genes (5): CMTM6, HNRNPU, HP1BP3, UBTF, YY1

Column: pone.0352137.s003.xlsx-S3_SV200-Unnamed_110
Genes (5): ANKFY1, CCT3, HP1BP3, NSRP1, TNPO2

Column: pone.0352137.s003.xlsx-S3_SV200-Unnamed_111
Genes (5): CMTM6, EIF2B5, IK, KPNA6, UBTF

Column: pone.0352137.s003.xlsx-S3_SV200-Unnamed_112
Genes (5): CCT3, EIF2S2, GLYR1, HNRNPU, QRICH1

Column: pone.0352137.s003.xlsx-S3_SV200-Unnamed_113
Genes (5): ANKFY1, BAZ1B, CCT3, EXOC2, HNRNPR

Column: pone.0352137.s003.xlsx-S3_SV200-Unnamed_114
Genes (5): ANKFY1, DYNC1I2, JPT2, LSM14A, RALA

Column: pone.0352137.s003.xlsx-S3_SV200-Unnamed_115
Genes (5): EP300, EXOC2, LSM14A, OTUD3, WIPF2

Column: pone.0352137.s003.xlsx-S3_SV200-Unnamed_120
Genes (5): CHD4, LSM14A, MAPK14, PAFAH1B1, TRRAP

Column: pone.0352137.s003.xlsx-S3_SV200-Unnamed_123
Genes (5): AIMP1, ANKRD11, EXOC2, GNAI3, SRSF4

Column: pone.0352137.s003.xlsx-S3_SV200-Unnamed_125
Genes (5): DBNL, HSPA8, IPO5, IST1, MAPK14

Column: pone.0352137.s003.xlsx-S3_SV200-Unnamed_126
Genes (5): EIF3H, KDM4A, MAPK14, RTCB, UBTF

Column: pone.0352137.s003.xlsx-S3_SV200-Unnamed_127
Genes (5): CAPRIN1, IST1, NPEPPS, RALA, TMEM248

Column: pone.0352137.s003.xlsx-S3_SV200-Unnamed_128
Genes (5): CAPRIN1, CCNI, PDCD6IP, TRRAP, UBTF

Column: pone.0352137.s003.xlsx-S3_SV200-Unnamed_130
Genes (5): PSMD13, RALA, TRRAP, WAC, YTHDC1

Column: pone.0352137.s003.xlsx-S3_SV200-Unnamed_131
Genes (5): ANKRD11, DBNL, DCAF5, IST1, RTCB

Column: pone.0352137.s003.xlsx-S3_SV200-Unnamed_132
Genes (5): CAPRIN1, CHD4, DCAF1, EP300, POLDIP3

Column: pone.0352137.s003.xlsx-S3_SV200-Unnamed_134
Genes (5): ANKRD11, DBNL, POLDIP3, RACK1, WAC

Column: pone.0352137.s003.xlsx-S3_SV200-Unnamed_135
Genes (5): DBNL, DYNC1I2, EP300, JPT2, RALA

Column: pone.0352137.s003.xlsx-S3_SV200-Unnamed_137
Genes (5): CHD4, HNRNPU, PAFAH1B1, PTPN11, SRSF4

Column: pone.0352137.s003.xlsx-S3_SV200-Unnamed_139
Genes (5): BAZ1B, CAPRIN1, CMTM6, EIF3H, RACK1

Column: pone.0352137.s003.xlsx-S3_SV200-Unnamed_140
Genes (5): DNAJC14, EIF3H, RACK1, RNF135, SERINC3

Column: pone.0352137.s003.xlsx-S3_SV200-Unnamed_141
Genes (5): HNRNPL, KHDRBS1, RPS17, SERINC3, YTHDC1

Column: pone.0352137.s003.xlsx-S3_SV200-Unnamed_142
Genes (5): BRD2, HNRNPL, RACK1, RALA, TRRAP

Column: pone.0352137.s003.xlsx-S3_SV200-Unnamed_143
Genes (5): ETF1, HSPA8, MAPK14, PSMD13, WAC

Column: pone.0352137.s003.xlsx-S3_SV200-Unnamed_145
Genes (5): BRD2, PTPN11, RTCB, SMARCC2, UBAP2L

Column: pone.0352137.s003.xlsx-S3_SV200-Unnamed_146
Genes (5): EIF3H, GNAI3, PSMD13, RNF135, SERINC3

Column: pone.0352137.s003.xlsx-S3_SV200-Unnamed_147
Genes (5): LSM14A, PDCD6IP, RPS17, SMARCC2, SUPT6H

Column: pone.0352137.s003.xlsx-S3_SV200-Unnamed_148
Genes (5): ETF1, HNRNPL, PTPN11, RACK1, RPS17

Column: pone.0352137.s003.xlsx-S3_SV200-Unnamed_150
Genes (5): CAPRIN1, CDV3, ETF1, RNF135, TMEM248

Column: pone.0352137.s003.xlsx-S3_SV200-Unnamed_152
Genes (5): ATF4, EP300, PTK2, QRICH1, SERINC3

Column: pone.0352137.s003.xlsx-S3_SV200-Unnamed_153
Genes (5): CCT5, KPNB1, PDCD6IP, QRICH1, VCP

Column: pone.0352137.s003.xlsx-S3_SV200-Unnamed_155
Genes (5): LARP1, SWAP70, TMEM248, TRA2B, VPS4B

Column: pone.0352137.s003.xlsx-S3_SV200-Unnamed_158
Genes (5): ETF1, QRICH1, TRA2B, USP7, VPS4B

Column: pone.0352137.s003.xlsx-S3_SV200-Unnamed_159
Genes (5): CCT5, CDV3, DDX31, PTK2, UBE2D3

Column: pone.0352137.s003.xlsx-S3_SV200-Unnamed_161
Genes (5): CCT5, KHDRBS1, PTK2, VPS4B, WAC

Column: pone.0352137.s003.xlsx-S3_SV200-Unnamed_164
Genes (5): ATF4, DDX31, EIF3H, ENSA, VPS4B

Column: pone.0352137.s003.xlsx-S3_SV200-Unnamed_165
Genes (5): ENSA, LARP1, SEC16A, SWAP70, UBE2D3

Column: pone.0352137.s003.xlsx-S3_SV200-Unnamed_166
Genes (5): DDX31, EIF3E, G3BP1, HNRNPL, HNRNPM

Column: pone.0352137.s003.xlsx-S3_SV200-Unnamed_168
Genes (5): CDV3, DCAF5, GDI2, TRA2B, UBE2D3

Column: pone.0352137.s003.xlsx-S3_SV200-Unnamed_169
Genes (5): ATF4, CCT5, CSNK1A1, G3BP1, KPNB1

Column: pone.0352137.s003.xlsx-S3_SV200-Unnamed_174
Genes (5): G3BP1, PCMTD1, PRPF8, RBM39, YWHAQ
